Gene lists read by software from the paper's tables and supplementary files (Rummagene). Names were converted to human gene symbols, whatever the organism studied; row order is not kept.

Genes (13): ADIPOR2, PPARG, CCRL2, CMKLR1, SLC27A1, ADIPOQ, NAMPT, ADIPOR1, CD36, FFAR4, FASN, RARRES2, FFAR2
Column: pone.0191121.s005.docx-0-Gene
Caption: Coquette, France, 250 nM specific primers (Invitrogen by Life Technologies, Villebon sur Yvette, France) (**S4 Table**)  Oligonucleotide primer sequences.(DOCX)  Click here for additional data file

Paper: PMC5783386
